Paper: PMC4764614
Gene lists read by software from the paper's tables and supplementary files (Rummagene). Names were converted to human gene symbols, whatever the organism studied; row order is not kept.

Column: mv-v22-150.nxml--Gene
Caption: identified in RGS9BP (OMIM 607814; c.211G>T (p.E71*)), which is a causative gene for bradyopsia (**Table 1**)  Known mutations and novel potentially causative changes detected in patientsABCA4PRPH2GUCY2DPROM1CRX
Genes (5): CRX, PROM1, PRPH2, ABCA4, GUCY2D
